Gene lists read by software from the paper's tables and supplementary files (Rummagene). Names were converted to human gene symbols, whatever the organism studied; row order is not kept.

Genes (799): AACS, AADACL3, AAMDC, ABCA7, ABCE1, ACADS, ACTL10, ADA, ADAM15, ADAM19, ADAM22, ADAM28, ADAMTSL4, ADAP2, ADGRA3, AFAP1, AFAP1L1, AGPAT4, AIDA, AIF1L, AK5, AKAP19, AKT1, ALDH2, ALDH3B1, ALDH8A1, ALKBH7, AMIGO2, ANGPT4, ANKDD1A, ANKRD13A, ANKRD24, ANKRD50, ANPEP, ANTXR2, ANXA4, APAF1, APBB1IP, APLP1, APOBR, ARHGAP10, ARHGAP31, ARHGAP33, ARHGEF16, ARHGEF2, ARHGEF7, ARL13B, ARL14EPL, ARL6IP1, ARPC1B, ARSK, ASAP3, ASCC2, ASCL2, ASIC1, ASPH, ASPHD2, ATOH8, ATP11C, ATP2B1, ATXN7L3B, B2M, B3GNT7, B4GALT7, BACC1, BAIAP2L1, BEAN1, BFAR, BIN2, BMP4, BOLA3, C1GALT1C1, C1QTNF12, C1QTNF6, C1orf105, C6orf141, CA2, CALD1, CALHM2, CALHM3, CALM3, CAMK2N1, CAPG, CARM1, CASTOR1, CAVIN3, CAVIN4, CBL, CCDC134, CCDC80, CCDC88A, CCNE1, CCNG2, CCNYL1, CCR1, CCT3, CD151, CD22, CD276, CD7, CDC42SE2, CDK16, CDK17, CDK7, CDKN1C, CDR2, CEACAM1, CENPX, CEP170, CHD1L, CHD3, CHMP1B, CHPF2, CHRM5, CHRNE, CHST10, CHST14, CHST7, CHSY3, CILK1, CILP2, CKAP4, CLMP, CLN5, CLSTN2, CLSTN3, CMKLR2, CMTM3, CNPY2, COG6, COL15A1, COL21A1, COL27A1, COL4A1, COL4A2, COL5A2, COL7A1, COL9A3, COLGALT1, COMMD6, COPS8, COPZ2, CORO7, COX6C, COXFA4L3, CPM, CPNE8, CPT1A, CPXM1, CRABP2, CRYBG3, CSGALNACT2, CSH1, CSH2, CSHL1, CSTB, CTAGE6, CTSL, CUL4B, CXCR4, CXCR6, CYFIP2, CYP26B1, CYS1, DAG1, DAW1, DCXR, DDIT4L, DEFA1, DENND1A, DFFB, DHRS3, DHX57, DIPK1B, DLK2, DLX5, DLX6, DMAC2, DNAAF9, DNAJC15, DNAJC4, DNASE1L1, DNM2, DNMT3L, DOCK11, DOCK5, DPM2, DPPA4, DSEL, DTX4, DYNC1LI1, EBI3, EDEM2, EFHD2, EFNA1, EFNA4, EFNB1, EHBP1, ELF4, ELOVL2, ELOVL4, ELOVL5, ENDOD1, ENDOG, EPHB2, EPHB3, EPOR, EPSTI1, ERBB2, EVI5L, EVL, EXTL2, EXTL3, F11R, F8A2, FABP5, FAM110A, FAM110B, FAM117A, FAM162B, FAM163A, FAM171A2, FAM174B, FAM234A, FAM78A, FAM81A, FAM89A, FAM8A1, FARSB, FAT2, FBLIM1, FERMT2, FES, FGD1, FGFR1, FGFR3, FGFRL1, FHL2, FHOD3, FIBP, FIGNL2, FKBP7, FLRT3, FLYWCH2, FN1, FNBP1L, FNIP2, FOS, FOXO1, FRYL, FSCN1, FSTL3, FYB1, GAA, GALC, GALK1, GALM, GALNT1, GALNT7, GAS2L1, GCH1, GCM1, GCN1, GCSH, GDF11, GFUS, GGA2, GGCX, GGTA1, GJA5, GLIPR1, GLRX5, GLUD1, GM2A, GMIP, GNAL, GNG4, GPATCH11, GPBAR1, GPC1, GPC4, GPR132, GPR146, GPR32, GPR78, GPX3, GRB2, GRK4, GTPBP1, HAGHL, HAS3, HBZ, HCAR1, HCLS1, HEATR5B, HEPH, HEPHL1, HEXB, HIC2, HINT1, HIP1, HLA-E, HLA-G, HMGCS1, HMGN3, HMOX2, HPGD, HS6ST1, HSPG2, HTRA1, HTRA4, HUNK, HYCC1, ICA1L, ICAM3, ID4, IDH1, IDH2, IFIT5, IFNAR2, IGF2, IGFBP2, IGSF3, IGSF8, IL10RA, IL13RA1, IL17D, IL1R1, IL20RA, IL2RB, IL6ST, IMPA1, INPP4B, INPP5B, INTU, IQSEC1, ISM2, ISOC2, ITGA1, ITGA5, ITGB1, ITGB8, ITLN1, ITM2C, ITPR2, ITSN2, JADE3, JAG2, JAM2, JAM3, JAZF1, JPT1, KANK4, KCNE3, KCNK12, KCNK4, KCNN1, KCTD12, KCTD5, KDELR3, KDM1A, KIFAP3, KISS1R, KLHL2, KLHL5, KRT19, L2HGDH, LAMA4, LAMB1, LAPTM4A, LBP, LDLRAD3, LDOC1, LGALS1, LGALS3, LHFPL6, LIMS1, LIN28A, LIPA, LIX1L, LMO2, LMTK3, LOXL1, LPCAT1, LPCAT2, LRFN3, LRRC15, LRRC3, LRRC32, LRRC45, LRRC8C, LRRFIP1, LTBP4, LTK, LVRN, LY6E, LZTS1, MAFA, MAG, MAGED1, MAGED2, MAGED4B, MAMDC2, MANBAL, MAP3K15, MAP4, MAP4K5, MAP7D3, MAPK12, MAPK8IP2, MAPRE3, MAPT, MARVELD1, MATCAP1, MBNL3, MCAM, MDGA1, MEX3B, MFAP2, MGAT2, MGAT5, MGAT5B, MICAL1, MICAL3, MICB, MKLN1, MMP11, MMP14, MMP15, MMP19, MMP2, MMP24OS, MOB3A, MORF4L2, MOSPD3, MPHOSPH9, MRC2, MRLN, MSH6, MSRB3, MST1, MT1E, MT1F, MT1X, MTCL2, MTMR2, MTRR, MTSS2, MX1, MXD4, MXRA8, MYCL, MYCN, MYL4, MYLK3, MYMX, MYO18A, MYO1B, MYO1E, N4BP3, NAGA, NAV1, NBPF1, NCALD, NCKAP5L, NCOA1, NDUFAF3, NES, NEU1, NEXN, NFASC, NGFR, NHS, NID2, NIPAL1, NIPAL2, NLGN1, NMRK2, NOS2, NOTCH2, NOTUM, NPAS1, NR6A1, NRIP1, NRXN2, NT5DC2, NTN4, NUP160, NXPH3, ODC1, P3H1, P4HA1, P4HA2, PADI1, PAG1, PAPPA2, PARD6G, PARVB, PCED1B, PCOLCE2, PCP4L1, PCSK1N, PCSK5, PCSK6, PCYOX1L, PCYT2, PDCD4, PDE10A, PDE3B, PDE4A, PDIA2, PDIA4, PDIA5, PDK1, PDZD7, PECAM1, PELO, PFKFB4, PFN1, PGM1, PGM2L1, PHKA2, PHLDA2, PHYHD1, PI4K2B, PIM1, PIP4P2, PIP5K1C, PIPOX, PITPNM1, PKDCC, PKP2, PLA2G10, PLA2G6, PLAC8, PLB1, PLCE1, PLEKHG4B, PLK2, PLOD1, PLOD2, PLOD3, PLPPR2, PLPPR3, PLTP, PLXDC2, PLXNB2, POFUT2, POFUT4, POGLUT2, POMC, POPDC1, PPARG, PPARGC1B, PPFIA3, PPFIBP2, PPIA, PPIB, PPM1J, PPM1L, PPM1N, PPP1R3D, PPP4R4, PRADC1, PRCP, PRKAB2, PRKG1, PROCR, PROS1, PRPS1, PRSS21, PRSS22, PRUNE2, PSMB8, PSMB9, PTGER3, PTH1R, PTK2B, PTN, PTPRE, PTPRF, PTPRS, PWP1, PXDN, PXN, PYCR1, QSOX1, RAB20, RAC3, RALBP1, RAP2B, RARS2, RASGRF2, RASSF8, RBFOX2, RBM24, RBPMS, RCN2, RCN3, RECK, RECQL, REPS2, RGS16, RHBDL1, RHOG, RILPL1, RNF157, RNF168, ROBO1, ROCK1, RPS6, RTEL1, RTL5, RTL8B, RTL8C, RTN2, RTN4R, SASH1, SCARF2, SCUBE1, SEC23A, SEC24D, SELENOM, SEMA4B, SEMA4C, SEMA4G, SEPTIN10, SEPTIN11, SEPTIN2, SEPTIN3, SEPTIN5, SEPTIN9, SERPINB1, SERPINB6, SERPINB7, SERPINB9, SERPINE2, SERPINH1, SERPINI1, SESTD1, SFRP1, SFTPD, SGCB, SH3BGRL, SH3BP5, SH3PXD2B, SH3YL1, SHF, SHISA5, SHROOM4, SIDT2, SKIC3, SKP2, SLC16A2, SLC23A2, SLC25A15, SLC25A19, SLC26A6, SLC27A1, SLC28A2, SLC29A1, SLC2A10, SLC2A13, SLC35B3, SLC36A1, SLC38A12, SLC38A3, SLC39A8, SLC41A3, SLC4A11, SLC4A7, SLC5A11, SLC5A5, SLC6A11, SLC6A17, SLC6A19, SLC6A4, SLC8A3, SLCO4A1, SLFN5, SLURP2, SMAD3, SMARCD1, SMIM1, SMIM11, SMTN, SNAI1, SNTB1, SNX7, SOAT1, SOCS3, SOWAHD, SOX4, SPARC, SPATA22, SPIN4, SPON2, SRD5A3, SRPX, ST3GAL2, ST6GAL1, STAT2, STEAP1, STK26, STMN1, STYXL2, SULT1A1, SULT1A2, SUN2, SUV39H2, SYBU, SYNE1, SYNE3, SYT9, TACR3, TAF5L, TAGLN2, TANC2, TAP1, TAP2, TBC1D1, TBC1D17, TBC1D4, TCEAL4, TCF7L2, TDRD6, TEAD1, TEAD2, TESK1, TET3, TFPT, TIMP1, TLN1, TMC3, TMEM108, TMEM132A, TMEM135, TMEM14B, TMEM14C, TMEM165, TMEM200A, TMEM256, TMEM263, TMEM41B, TMEM45A, TMSB10, TNFAIP2, TNFRSF8, TOGARAM2, TOM1L2, TP53I11, TPGS2, TPM2, TPP2, TRABD2A, TRAM2, TRIL, TRIM38, TRIM65, TRIM71, TRIQK, TRO, TSC22D3, TSPO, TTC3, TTC39C, TTYH3, TUB, UBASH3B, UBTD1, UPRT, USP32, UXS1, VARS1, VASP, VAX2, VCAN, VEPH1, VKORC1, VWF, WDR86, WFS1, WIPF1, WIPI1, WNT11, WNT7A, WWTR1, XYLT1, ZBTB33, ZDHHC16, ZFP28, ZG16B, ZNF124, ZNF395, ZNF439, ZNF440, ZNF562, ZNF704, ZPLD1
Column: 41467_2024_45669_MOESM7_ESM.xlsx-Sheet1-Unnamed_5

Genes (1058): A2ML1, AASS, ABCA4, ABCC2, ABCC5, ABHD2, ABLIM1, ACE2, ACHE, ACP3, ACSF3, ACSL5, ACSM3, ACSS1, ACTA1, ACTG2, ADAMTSL5, ADCY9, ADD3, ADGRF1, ADGRG1, ADGRL2, ADGRL3, ADIRF, ADORA2A, ADRA2C, ADRB1, AFAP1L2, AGL, AGPAT3, AGRN, AHDC1, AHR, AIG1, AJUBA, AKAP12, AKAP6, ALCAM, ALDH1A3, ALDH3A2, ALDH5A1, ALDH7A1, ALOX5, ALS2CL, AMIGO1, AMOT, AMOTL1, ANAPC4, ANK1, ANKH, ANKRD2, ANKRD33B, ANKRD34B, ANKRD44, ANKRD65, ANLN, ANO6, ANOS1, ANXA3, ANXA8, ANXA8L1, AP1S3, APBB1, APLP2, APMAP, APOBEC3B, APOBEC3C, APOL1, APOL3, APOL6, ARAP2, ARFGEF3, ARHGAP11A, ARHGAP18, ARHGAP22, ARHGAP23, ARHGAP29, ARHGAP35, ARHGAP44, ARHGEF40, ARL10, ARL15, ARL17A, ARL2BP, ARRB1, ART4, ASAP2, ASB8, ASPM, ATP11B, ATP12A, ATP2B4, ATP6V0E2, ATP8B1, ATXN1, AURKA, AXL, B3GNT5, B4GALT6, BAG2, BAMBI, BCAM, BCAN, BCAS4, BCAT1, BCAT2, BDKRB2, BEND6, BEND7, BEX3, BHLHE41, BID, BIN1, BIRC3, BIRC5, BLOC1S2, BMP6, BMP7, BMPR1A, BNIPL, BRCA2, BSPRY, BST2, BTBD3, BTN2A2, BTN3A3, BUB1, C19orf33, C1S, C1orf116, C1orf226, C3orf52, C4BPB, C6orf132, CACNA2D3, CACNG4, CADM1, CALHM4, CAPN2, CASP10, CASQ2, CAST, CASTOR2, CAVIN1, CAVIN2, CBX6, CCBE1, CCDC102A, CCDC141, CCDC24, CCDC54, CCDC88C, CCIN, CCL28, CCN1, CCNA2, CCNB2, CCND2, CD109, CD2AP, CD44, CD69, CD74, CD81, CD82, CD83, CD99, CDA, CDC20, CDC25A, CDC42BPA, CDC42EP3, CDCA7, CDCA8, CDCP1, CDH3, CDK1, CDK14, CDK6, CDKN2B, CEL, CEMIP2, CENPA, CENPF, CEP250, CEP55, CERS4, CFAP92, CFD, CGN, CHRNB1, CHST6, CITED4, CKAP2, CLCA2, CLDN1, CLDN11, CLDN19, CLDN3, CLDN6, CLSTN1, CLTRN, CLU, CMTM7, CMYA5, CNBD2, CNGB1, CNN1, CNN3, CNOT12, CNTNAP1, CNTNAP2, COBL, COL12A1, COL17A1, COL18A1, COL1A2, COL3A1, COL4A5, COL6A1, COLEC12, CORO2B, COX7C, CPA4, CPAMD8, CRACDL, CRB3, CRIM1, CROT, CRYBG2, CRYZ, CSF1, CSPG5, CST6, CTAGE15, CTDSPL, CTNNAL1, CTSE, CTSS, CUEDC1, CXADR, CXCL16, CYB5A, CYGB, CYLC1, CYP2S1, CYP4V2, CYP7B1, CYSTM1, DAGLA, DBN1, DBNDD1, DBNDD2, DBP, DCBLD1, DCDC2, DDAH1, DDB2, DDHD1, DDX60, DEGS1, DEGS2, DEK, DENND1C, DENND2B, DENND3, DEPDC1, DEPP1, DGCR6, DGKD, DHFR, DIAPH3, DIO1, DIS3L, DISC1, DKK2, DLC1, DLG3, DLGAP5, DNAJC6, DNMT1, DNPEP, DOCK8, DOCK9, DPP4, DPY19L1, DPYSL2, DRAM1, DSC3, DSG1, DSG3, DST, DTD2, DTL, DTX3L, DUSP14, DUSP9, E2F7, ECHDC2, ECI2, ECT2, EDN1, EEA1, EEIG2, EFNA5, EGLN3, EHD2, EID2, EIF2AK4, EIF4E3, ELAPOR1, ELF5, ELOVL6, EME2, EMILIN2, EMP2, EMP3, ENAH, ENC1, ENPEP, ENPP1, ENTREP1, EPB41L1, EPB41L2, EPCAM, EPHA2, EPHX1, EPN3, EPOP, EPS8, ERAP2, ERP27, ESPN, ETS1, ETS2, ETV7, EVPL, EXOG, EXPH5, F2R, F2RL1, F3, FAM111A, FAM13B, FAM169A, FAM171B, FAM20A, FAM241A, FAT1, FAXC, FAXDC2, FBLN2, FBLN5, FBN1, FBN2, FBXO34, FBXO41, FBXO44, FERMT1, FEZ1, FGF1, FGFR2, FIGN, FILIP1, FILIP1L, FOLR1, FOXJ2, FOXM1, FOXO4, FRK, FRMD6, FRRS1L, FRY, FZD5, FZD6, GAB1, GABRE, GALNT11, GALNT6, GAREM1, GAS1, GAS2L3, GAS6, GAS7, GASK1B, GBP1, GBP2, GBP3, GCHFR, GCNT2, GCNT4, GDPD2, GJA1, GLIPR2, GMPR, GNA15, GNB4, GPAT3, GPLD1, GPR143, GPR155, GPR158, GPR176, GPR37, GPR39, GPR87, GPRASP2, GPRASP3, GPRC5A, GPRC5B, GRAMD2A, GRIP2, GSDMB, GSDME, GSPT2, GSTO1, GTF2I, GTSE1, GXYLT2, H4C12, HACD2, HAND1, HDAC7, HEBP1, HERC6, HFE, HIVEP2, HJURP, HKDC1, HLA-B, HMGA1, HMGB2, HMGN2, HMMR, HOOK1, HS6ST2, HSPA4L, IFFO2, IFI16, IFI27, IFI35, IFI6, IFIH1, IFIT1, IFIT2, IFIT3, IFITM1, IFITM3, IFT25, IGDCC3, IGFBP4, IGFBP7, IGSF9, IKZF2, IL18BP, IL20RB, IL27RA, IL2RG, IL31RA, IL32, INA, INAFM2, INHBB, INPP1, IQCJ-SCHIP1, IQGAP2, IQGAP3, IRAK1BP1, IRF6, IRS1, IRX2, IRX4, ISYNA1, ITGA2, ITGA3, ITGA6, ITGB4, ITGB5, ITGB6, JADE1, JAG1, JCAD, JPH2, JUN, KANK1, KANK2, KAT2B, KBTBD8, KCNJ15, KCNK6, KCNMB4, KCNV1, KCTD20, KIAA0513, KIAA1217, KIF11, KIF13B, KIF18B, KIF20A, KIF23, KIF2C, KIF4A, KIF7, KIT, KLK6, KRT17, KRT23, KRT80, L1CAM, L1TD1, LAMA3, LAMB3, LAMB4, LAMC2, LAMP3, LARGE2, LARP6, LAYN, LETM2, LGALS14, LGI1, LHFPL2, LHX4, LIPH, LITAF, LMOD1, LOXL4, LRATD1, LRATD2, LRFN1, LRIG1, LRP11, LRP2, LRP4, LRP5, LRPAP1, LRRC42, LRRN1, LRRN4, LSR, LURAP1L, LUZP1, LYSMD2, LZTS3, MAB21L4, MACC1, MAGI1, MAGI3, MAL, MAL2, MAN1A1, MANBA, MANSC1, MAP2K1, MAP6, MAP7D2, MAPK13, MAPKAPK3, MARCHF9, MARCKS, MARK4, MARVELD2, MARVELD3, MATCAP2, MATN2, MBNL1, MBOAT1, MBOAT2, MCOLN2, ME3, MED12L, MEIOC, MET, MFHAS1, MFSD6, MIS18BP1, MISP, MITF, MKRN2OS, MMP23B, MMRN2, MOB3C, MOCS1, MORC4, MOV10, MOXD1, MPP1, MRAS, MRPS9, MSANTD3, MSLN, MST1R, MT2A, MTUS2, MUC1, MUC15, MUC16, MUC3A, MX1, MXD3, MYBL2, MYH14, MYL9, MYO16, MYO1D, MYO5C, MYO7A, MYOF, MYORG, MYSM1, NAALAD2, NAXE, NBL1, NCAPG, NCAPH, NCEH1, NCOA7, NDC80, NDUFS6, NECTIN1, NECTIN2, NEDD4L, NEDD9, NEK2, NF2, NFAT5, NFATC2, NFE2L3, NHSL3, NIBAN1, NIPA1, NLRP2, NLRP3, NLRP7, NMI, NNT, NOG, NOTCH1, NOTCH3, NPDC1, NPL, NPNT, NPPB, NR1D1, NR2F2, NRK, NRP2, NSD2, NT5C3A, NTAN1, NUDT4, NUP210, NXN, NYNRIN, OAS1, OAS2, OAS3, OASL, OBSCN, OCLN, OLFML2A, OLFML3, OLR1, OSBPL3, OSBPL5, OSGIN1, OSR2, OVOL2, OXTR, PAGE4, PAK6, PALM2AKAP2, PARD3B, PARD6B, PARP1, PARP10, PARP12, PARP14, PATJ, PBK, PBX1, PCBP4, PCDH7, PCDHGC3, PCGF5, PDGFA, PDLIM1, PDLIM3, PDZD2, PDZK1, PEAK1, PEAR1, PEG10, PEG3, PER3, PEX3, PHF19, PHLPP2, PHTF2, PIEZO1, PIGM, PIK3CD, PIK3IP1, PIK3R3, PIP5K1B, PIWIL4, PKD1L2, PLA2R1, PLAAT3, PLAAT4, PLAT, PLAU, PLAUR, PLCB4, PLCXD3, PLD5, PLEKHA6, PLEKHA7, PLEKHF2, PLEKHG2, PLK1, PLK3, PLLP, PLS1, PLXNA1, PLXNB1, PMAIP1, PNMA2, PODXL, POF1B, POLH, POLQ, PPFIBP1, PPL, PPM1H, PPP1R14A, PPP1R9A, PPP2R3A, PRAP1, PRICKLE1, PRKAA2, PRKACB, PRKX, PROM1, PROM2, PRR11, PRR5-ARHGAP8, PRR5L, PRRG4, PRSS12, PRSS23, PRXL2A, PSEN2, PSME1, PSME2, PSTPIP2, PTGR1, PTPN1, PTPN9, PTPRG, PTPRK, PTPRU, PTTG1, QSER1, RAB11FIP1, RAB11FIP4, RAB19, RAB25, RAB27B, RAB33B, RAB40A, RAMP1, RAPGEF2, RARRES1, RARRES2, RASGEF1B, RASGRF1, RASSF2, RASSF8, RBBP8, RCAN1, RESF1, RETREG1, REV3L, RGMA, RGPD8, RHBDF2, RHPN2, RIGI, RIMS2, RIMS3, RIPK4, RMI2, RND3, RNF125, RNF128, RNF213, RNF43, ROR1, ROR2, RP2, RPS6KA4, RRAD, RRAGD, RRM2B, RSAD2, RTKN, RTL6, RUMY2, S100A10, S100A13, S100A16, S100A4, S1PR2, S1PR3, SACK1B, SACS, SAMD4A, SAMD9, SAMD9L, SAMHD1, SATB1, SCAMP5, SCD5, SCEL, SCHIP1, SCRN1, SCUBE3, SECTM1, SELENOP, SEMA4D, SEMA5A, SEMA6A, SEPTIN8, SERPINF1, SETBP1, SFN, SGCE, SH2D4A, SH3GL3, SH3RF2, SHB, SHCBP1, SHROOM3, SIRPA, SIRPB2, SKA1, SLBP, SLC11A2, SLC12A3, SLC12A7, SLC15A2, SLC15A3, SLC17A5, SLC18A3, SLC19A3, SLC1A3, SLC1A4, SLC22A11, SLC22A23, SLC25A12, SLC25A23, SLC26A2, SLC27A2, SLC2A12, SLC2A8, SLC35D1, SLC35G1, SLC38A9, SLC40A1, SLC44A3, SLC46A1, SLC52A1, SLC7A4, SLC7A6, SLC7A7, SLC9A7, SLCO2A1, SLCO3A1, SLK, SMO, SMPD1, SMPDL3A, SNAI2, SNCG, SNX29, SOCS1, SORBS2, SOWAHB, SOX15, SOX7, SOX9, SP110, SPAG5, SPATA18, SPATS2L, SPINT1, SPINT2, SPRR3, SPSB4, SPTAN1, SPTBN1, SQOR, SRGAP1, ST14, STAP2, STC2, STEAP1B, STEAP3, STON1, STON2, SUGCT, SULF2, SVIL, SVIP, SYDE2, SYK, SYN3, SYNJ2BP, SYNM, SYT16, SYTL4, SYTL5, TACC1, TACC3, TACSTD2, TAGLN, TAPBP, TAPBPL, TBC1D16, TBC1D9, TBL1X, TBX2, TEAD4, TEF, TENT5B, TEX14, TEX2, TFE3, TGFA, TGFBI, TGIF2, TGM1, THBS1, THSD7A, TIMP3, TJP1, TKFC, TLCD4, TLR3, TLR7, TM7SF2, TM7SF3, TMC5, TMEM106C, TMEM125, TMEM131L, TMEM140, TMEM200B, TMEM229B, TMEM236, TMEM51, TMEM52B, TMEM64, TMEM79, TMEM98, TMPRSS2, TMSB4X, TMT1A, TMTC2, TNFRSF10C, TNFRSF19, TNFRSF21, TNFRSF9, TNFSF10, TNNT2, TNNT3, TOB1, TOE1, TOP2A, TOR4A, TP53INP1, TP63, TPRN, TPX2, TRANK1, TRERF1, TRIM16, TRIM2, TRIM22, TRIM29, TRIM44, TRIM56, TRIM58, TRIM8, TRNP1, TROAP, TSPAN1, TSPAN15, TSPAN2, TSPAN4, TTC33, TUBA1A, TUBB2A, TUBB2B, TXNIP, TYMS, UACA, UBA7, UBD, UBE2C, UGCG, UPK2, UPK3B, USP18, USP28, USP44, USP53, UTRN, VASN, VLDLR, VSTM2L, VSTM5, VTCN1, WDFY3, WDR64, WNT10A, WNT5A, WNT6, WNT7B, WNT9A, XAF1, YAP1, YWHAH, ZBED2, ZBTB4, ZBTB7C, ZC3H12C, ZDHHC14, ZDHHC2, ZFPM1, ZFTA, ZMAT3, ZMYND11, ZNF121, ZNF185, ZNF219, ZNF367, ZNF37A, ZNF385A, ZNF444, ZNF445, ZNF486, ZNF493, ZNF589, ZNF681, ZNFX1, ZSCAN31
Column: 41467_2024_45669_MOESM7_ESM.xlsx-Sheet1-Unnamed_6

Genes (647): AADACL3, ABCA7, ABHD17C, ACAN, ACSL4, ACVRL1, ADA, ADAM12, ADAM19, ADAMTS20, ADAMTS4, ADAP2, ADGRG6, AFAP1, AFAP1L1, AGPAT4, AIF1L, AK5, AKAP19, AKT1, ALDH1L2, ALDH2, ALDH3B1, ALKBH7, ALPL, AMIGO2, AMPD3, AMZ1, ANGPT4, ANGPTL4, ANKDD1A, ANKRD24, ANKRD50, ANO1, ANPEP, ANTXR2, AP1M1, APBB1IP, APLP1, APOBEC2, APOBR, APOC1, ARCN1, ARHGAP31, ARHGEF16, ARHGEF2, ARL14EPL, ARPC1B, ARSA, ARSK, ASAP3, ASCC2, ASCL2, ASIC1, ASL, ASPHD2, ATG4C, ATOH8, ATOSB, ATPAF2, B3GNT7, B4GALT7, BACC1, BAIAP2L1, BCAR3, BEAN1, BGN, BRICD5, C12orf57, C1QTNF12, C1QTNF6, C5AR1, CA2, CACNB3, CALHM2, CALU, CAPG, CARD16, CARS1, CASTOR1, CATSPERZ, CAVIN3, CAVIN4, CBLB, CCDC107, CCDC134, CCDC71L, CCDC80, CCDC88A, CCNE1, CCR1, CD22, CD276, CD7, CDC37, CDC42EP5, CDC42SE2, CDK17, CDK7, CEACAM1, CENPX, CFAP107, CGA, CGB1, CGB2, CGB3, CGB5, CGB7, CGB8, CHCHD10, CHRM5, CHRNE, CHST10, CHST11, CHST7, CILP2, CKAP4, CLEC11A, CLEC7A, CLMP, CLSTN3, CMKLR2, CMTM3, CNN2, CNPY2, CNTNAP3, COG6, COL15A1, COL21A1, COL27A1, COL4A1, COL5A2, COL9A3, COLGALT1, COMMD6, COPZ2, CORO1B, CORO6, COTL1, COXFA4L3, CPED1, CPM, CPT1A, CPXM1, CRABP2, CRAT, CRCT1, CRISPLD1, CSF2RB, CSGALNACT1, CSGALNACT2, CSH1, CSH2, CSHL1, CST1, CTAGE6, CXCR4, CYB5R3, CYP26B1, CYS1, DBNL, DCXR, DDIT4L, DEF6, DEPDC7, DHRS3, DIO2, DIPK1B, DLX5, DLX6, DNAAF9, DNAJC4, DNASE1L1, DNM2, DOCK11, DOCK5, DPEP1, DSEL, EBI3, EFHD2, EFNA1, EFNA4, EHD3, EIF4EBP1, ELMO1, ELOVL2, ELOVL5, EPAS1, EPHB3, EPOR, ERBB2, ETV4, EVA1B, EVI5L, EVL, F8A2, FABP5, FAM110B, FAM117A, FAM162B, FAM171A2, FAM78A, FAM81A, FAM8A1, FANCE, FBLIM1, FBLN1, FBXL8, FBXO9, FERMT2, FES, FGFR1, FGFR3, FGFRL1, FHOD3, FIGNL2, FKBP14, FKBP7, FLT4, FLYWCH2, FOS, FOXO1, FRMD4A, FSCN1, FSTL3, GAA, GALK1, GALM, GALNT1, GALNT7, GAS2L1, GAST, GCH1, GCM1, GCN1, GCNT1, GCSH, GDF15, GFUS, GGA2, GJA5, GLIPR1, GLRX5, GMIP, GNAL, GNG4, GPATCH11, GPBAR1, GPC4, GPR132, GPR146, GPR150, GPR32, GPR78, GPX3, GRB2, GRK3, GRK4, GRK5, GRPEL2, H2AC25, H4C11, HAGHL, HAPLN3, HAS3, HBZ, HEPH, HEXA, HIP1, HLA-G, HOXB2, HPGD, HS3ST1, HS3ST3B1, HS6ST1, HTRA1, HTRA4, HUNK, HYCC1, ICAM3, IDH1, IDH2, IFNAR2, IGFBP2, IGSF8, IL10RA, IL13RA1, IL17D, IL1R1, IL1RAP, IL20RA, IL2RB, IMPA2, ING1, INPP5B, IQSEC1, IQSEC2, ISM2, ITGA1, ITGA5, ITLN1, ITPA, ITPRIP, ITSN2, JAM2, JAZF1, KBTBD3, KCNE5, KCNK12, KCNK4, KCTD12, KDELR3, KIF19, KISS1R, KLHL2, KLHL5, L2HGDH, LAMA4, LBP, LGALS1, LHB, LHFPL6, LIMS1, LIN28A, LOXL1, LPCAT2, LRRC15, LRRC3, LRRC32, LRRC45, LRRC8C, LTBP4, LTF, LVRN, LY6E, LY6K, LZTS1, MACIR, MAD2L2, MAFG, MAG, MAGED4B, MAMDC2, MAP7D3, MAPK10, MAPK12, MAPK8IP2, MAPT, MARVELD1, MCAM, MEX3B, MFAP2, MGAT5, MGAT5B, MICAL1, MICAL3, MICB, MLLT11, MMP11, MMP14, MMP15, MMP2, MORF4L2, MPC1, MPST, MRC2, MRLN, MSRB3, MST1, MSTO1, MT1F, MT1G, MT1H, MT1X, MTSS2, MXRA8, MYL4, MYMX, MYO1E, N4BP3, NAV1, NCALD, NCBP2AS2, NCF1, NES, NEXN, NGFR, NID2, NIPAL1, NLGN1, NOS2, NOTCH2, NOTUM, NPAS1, NPR1, NPTX2, NR4A1, NR6A1, NRIP1, NRXN2, NT5DC2, NXPH3, OPLAH, OSBPL6, P3H1, PADI1, PAEP, PAG1, PALM, PARVB, PCED1B, PCOLCE2, PCP4L1, PCSK1N, PCSK6, PDE3B, PDE6H, PDIA2, PDIA5, PDK1, PDZD7, PECAM1, PELO, PFKFB4, PHETA2, PHYHIP, PID1, PIP4P2, PIP5KL1, PIPOX, PITPNM1, PKN1, PLA2G10, PLA2G7, PLAC8, PLB1, PLCD4, PLK2, PLOD1, PLOD2, PLOD3, PLPPR2, PLPPR3, PLTP, PLXDC2, PMM1, POLD4, POMC, PPFIA3, PPFIBP2, PPM1J, PPM1L, PPM1N, PPP1R18, PPP4R4, PRCP, PRDM16, PRG2, PRKAR2B, PROCR, PROS1, PRPS1, PRSS21, PRSS22, PRUNE2, PSMB8, PSMB9, PTGER3, PTH1R, PTK2B, PTPN3, PTPRE, PTPRF, PTPRS, PXDN, PXN, PXYLP1, PYCR1, QSOX1, RAB20, RAB3C, RAC3, RALBP1, RAP2A, RARS2, RASGRF2, RASL10A, RBM24, RCN3, RCOR2, RECK, RELL2, REPS2, RET, REX1BD, RGS16, RHBDL1, RNF157, RPS6KA1, RTEL1, RTN4R, SARM1, SBSN, SCARF2, SCUBE1, SDC1, SDF2L1, SEC24D, SELENOM, SEMA3E, SEMA4B, SEMA4C, SEMA6B, SEPTIN3, SEPTIN9, SERPINB6, SERPINB7, SERPINE2, SERPINI1, SESTD1, SFRP1, SFTPD, SGCB, SH3PXD2B, SHF, SHMT2, SHROOM4, SIDT2, SKIC3, SLC16A3, SLC16A9, SLC25A15, SLC25A19, SLC26A6, SLC27A1, SLC29A1, SLC2A10, SLC2A13, SLC38A12, SLC4A11, SLC4A7, SLC5A11, SLC5A5, SLC6A11, SLC6A17, SLC6A19, SLC6A2, SLC6A4, SLC8A3, SLCO4A1, SMAD3, SMTN, SMYD3, SNAI1, SNTB1, SOWAHD, SOX4, SPARC, SPATA13, SPATA22, SPMIP8, SPON2, SRPX, ST3GAL2, ST6GAL1, ST6GALNAC4, SULT1A1, SUV39H2, SYBU, SYDE1, SYNE3, TACR3, TAP1, TAP2, TBC1D1, TBC1D10A, TBC1D4, TBCD, TCEAL4, TCF7L2, TEAD2, TECPR1, TET3, TGFB2, TGM2, TIAM1, TIMP1, TIMP2, TLE5, TLE6, TLN1, TMC3, TMCO4, TMEM134, TMEM200A, TMEM256, TMEM45A, TMEM91, TMSB10, TNFRSF8, TOGARAM2, TOM1L2, TOMM20, TP53I11, TPGS2, TPM1, TPM2, TPP2, TRAF3, TRAPPC6A, TRIQK, TRPT1, TSC22D3, TSPO, TTC39C, TTR, TTYH3, TUB, TYMP, UBALD2, UBASH3B, UBXN10, USP31, UXS1, VARS1, VASP, VAX2, VEPH1, VKORC1, VPS33B, VWF, WIPF1, WIPI1, WNT7A, WWTR1, XBP1, XYLT1, YPEL2, ZDHHC13, ZDHHC16, ZFP1, ZFP28, ZFP42, ZG16B, ZNF331, ZNF439, ZPLD1
Column: 41467_2024_45669_MOESM7_ESM.xlsx-Sheet1-Unnamed_7

Genes (1100): A2ML1, ABCA3, ABCA4, ABCB10, ABCC2, ABCC5, ABHD2, ABLIM1, ABLIM3, ACHE, ACOT7, ACOT9, ACOXL, ACSF3, ACSM3, ACTA1, ACTA2, ACTG2, ACVR1B, ADCY1, ADCY9, ADGRG1, ADGRL2, ADGRL3, ADIRF, ADORA2A, ADRA2C, AFAP1L2, AGPAT2, AGPAT3, AGRN, AIFM2, AIG1, AK4, AKAP12, AKAP6, AKR7A2, ALDH1A3, ALDH3A2, ALDH4A1, ALDH7A1, ALOX5, ALS2CL, AMOT, ANAPC7, ANGPT2, ANGPTL7, ANKH, ANKRD1, ANKRD2, ANKRD33B, ANKRD44, ANKRD65, ANKS6, ANLN, ANOS1, ANXA3, ANXA8, ANXA8L1, AP1S1, AP1S3, AP3B2, APBB1, APMAP, APOBEC3B, APOBEC3C, APOE, APOL1, AREG, ARFGEF3, ARHGAP11A, ARHGAP22, ARHGAP23, ARHGAP35, ARHGAP40, ARHGAP44, ARHGAP8, ARL10, ARL15, ARL2BP, ARL6IP1, ARRB1, ARRB2, ASAP2, ASB13, ASRGL1, ATL1, ATP6V0E2, ATP8B1, AXL, B3GNT9, B4GALNT3, B4GALNT4, B4GALT2, BACE1, BACH2, BAG1, BAG2, BAIAP3, BAMBI, BANK1, BBS9, BCAM, BCAT1, BCOR, BEND7, BEX2, BHLHE41, BICD1, BICD2, BICDL1, BID, BIK, BIN1, BIRC3, BIRC5, BLOC1S2, BLVRA, BLVRB, BMP6, BMP7, BNIPL, BSPRY, BST2, BUB1, C11orf71, C17orf113, C19orf33, C1orf226, C3, C3orf52, C4orf54, C5orf34, C6orf132, C9orf40, CACFD1, CACNA2D3, CACNG4, CADM1, CAMKK1, CAPN2, CAPN3, CARD10, CARD11, CARS2, CASK, CASZ1, CAVIN1, CAVIN2, CBLC, CBX4, CBX6, CCBE1, CCDC102A, CCDC141, CCDC149, CCDC24, CCDC51, CCDC88C, CCDC92, CCKBR, CCL28, CCM2, CCN1, CCNB2, CCND2, CCND3, CD109, CD14, CD163L1, CD24, CD320, CD74, CD81, CD82, CD99, CDC20, CDC42EP3, CDC50B, CDCA7, CDCA8, CDH23, CDH24, CDHR3, CDK1, CDK14, CDK5R2, CDK6, CDT1, CEL, CENPN, CENPV, CEP55, CERS4, CFD, CGN, CHCHD6, CHD7, CHGA, CHLSN, CHML, CHRNB1, CHST6, CISD1, CITED4, CLCA2, CLCN4, CLDN1, CLDN23, CLDN3, CLDN4, CLDN6, CLSTN1, CLTRN, CLU, CLYBL, CMBL, CMTM7, CNGB1, CNN1, CNN3, CNOT12, CNTNAP1, COL12A1, COL17A1, COL18A1, COL1A2, COL6A1, COL9A2, COLEC12, CORO2B, COX20, COX7C, CPA4, CPNE2, CRACR2B, CRB3, CRH, CROCC, CROT, CRYBG2, CRYZ, CSF1, CSPG5, CST3, CST6, CSTA, CTDSPL, CTNNAL1, CTPS1, CTXN1, CUEDC1, CXADR, CXCL16, CXCR5, CYB5A, CYGB, CYP2S1, CYP7B1, CYSTM1, DAGLA, DBN1, DBNDD1, DBNDD2, DBP, DCDC2, DDAH1, DDAH2, DDHD2, DDR1, DDR2, DECR2, DEF8, DEGS2, DENND1C, DENND2B, DENND3, DEPDC1, DGKD, DIAPH3, DIPK2A, DISP2, DLC1, DLG3, DNAI3, DNAJB2, DNAJB5, DNAJC9, DNMT1, DNMT3B, DNPEP, DOK4, DPP4, DPYSL2, DRAM1, DSC3, DSG3, DTWD2, DUSP14, DUSP22, DYRK4, E2F1, E2F7, EBPL, ECHDC2, ECI2, EDN1, EEPD1, EGLN3, EHBP1L1, EHD2, EID2, EIF2AK4, EIF4E3, EIF5A2, ELF5, ELOVL6, EMILIN2, EMP3, ENC1, ENPEP, ENTPD2, ENTPD6, ENTREP1, EPB41L1, EPB41L2, EPB41L4B, EPCAM, EPHA2, EPHX1, EPHX4, EPN3, EPOP, EPS8, ESPN, ESYT1, EXD2, F2R, F2RL1, F3, FABP7, FAH, FAM111A, FAM20A, FAM241A, FAM9C, FANCD2, FARP1, FAT1, FAXC, FBLL1, FBLN2, FBN2, FBXL14, FBXL16, FBXL5, FBXO2, FBXO41, FBXO44, FCRL5, FDXR, FEZ1, FGF1, FGF12, FGFR2, FILIP1, FILIP1L, FJX1, FKBP3, FLNA, FN3K, FOLR1, FOXC1, FOXJ2, FOXL2, FOXL2NB, FOXM1, FOXO4, FRRS1L, FRY, FTH1, FUT4, FYN, FZD5, FZD6, GALNT11, GAMT, GAREM1, GAS1, GAS6, GASK1B, GATD1, GCNT2, GCNT4, GDAP1, GEMIN4, GFI1, GGN, GINS1, GINS2, GIPC2, GJA1, GJC2, GLIPR2, GMPR, GNA15, GNB1L, GNB4, GOLGA7B, GOLM2, GOT1, GPR143, GPR153, GPR155, GPR27, GPR37, GPR39, GPR87, GPRASP3, GPRC5A, GPRC5B, GRK6, GRM4, GSTM3, GSTO1, GTF2I, GTSE1, GUCY1A2, H4C12, HAPLN1, HCN3, HDAC11, HDAC7, HDAC9, HELLS, HES4, HES6, HKDC1, HLA-B, HMGA1, HOOK1, HPRT1, HSD11B2, HSPA1A, HSPA4L, HSPBP1, HTR1D, HYAL3, HYDIN, IFFO2, IFI27, IFI27L2, IFITM1, IFITM10, IFT122, IGDCC3, IGFBP4, IGFBP6, IGFBP7, IKZF1, IL20RB, IL27RA, IL32, ILDR1, INA, INAFM2, INPP1, IQCJ-SCHIP1, IRS1, IRX4, ISYNA1, ITGA2, ITGAM, ITGB4, ITGB5, ITGB6, ITPR1, IVL, JADE1, JCAD, JPH2, JUN, KALRN, KANK3, KBTBD11, KCNC4, KCNH2, KCNK1, KCNK6, KCNQ4, KCNV1, KHDRBS3, KIF13B, KIF1C, KIF23, KIF5C, KIF7, KIFC1, KIFC2, KIFC3, KLC3, KLF6, KLF7, KLK6, KLK7, KRAS, KREMEN2, KRT17, KRT80, L1CAM, LAMA1, LAMB3, LAMC2, LARGE2, LARP6, LBH, LBR, LBX2, LDAF1, LEPR, LGALS14, LGALSL, LHFPL2, LHX4, LIG1, LINGO1, LITAF, LLGL2, LMOD1, LPAR1, LPAR2, LRATD1, LRATD2, LRIG1, LRMDA, LRP11, LRP2, LRP4, LRP5, LRPAP1, LRRC42, LRRN1, LSR, LYSMD2, MAB21L4, MACC1, MAD1L1, MADD, MAGEA10, MAGEA9B, MAGEB2, MAGEF1, MAN1A1, MANEAL, MAP2K1, MAP3K14, MAP6, MAP9, MAPK13, MAPK4, MAPK8IP1, MAPKAPK3, MARCHF4, MARCHF9, MARK4, MARVELD3, MAT1A, MBOAT2, MCF2L2, MCM4, MCM5, MDK, MED12L, MEGF8, MEIOC, MELTF, METRN, MFHAS1, MFSD6, MFSD6L, MICA, MIEF2, MIF4GD, MIS18A, MKRN2OS, MLKL, MLLT11, MMP23B, MMRN2, MOCS1, MOV10, MPC2, MRI1, MRPL28, MSANTD3, MSX1, MT2A, MUC3A, MUSK, MXD1, MYBL2, MYC, MYEF2, MYH10, MYH14, MYL5, MYL7, MYL9, MYO16, MYO1D, MYO5C, MYO7A, MYOF, MYORG, MZT2A, MZT2B, NACAD, NANOS1, NAXE, NBEAL2, NBL1, NCAPH, NDC80, NDUFS6, NECTIN1, NECTIN2, NEDD4L, NEIL1, NENF, NF2, NFE2L3, NFKBIE, NFKBIZ, NHERF2, NIBAN1, NIPA1, NKAIN4, NLRP2, NLRP3, NLRP7, NNT, NOCT, NOM1, NOS1AP, NOTCH1, NOTCH3, NPDC1, NPEPL1, NPHP1, NPL, NPM2, NPNT, NPPB, NQO1, NR1H3, NR2F2, NRP1, NRP2, NRTN, NSMCE1, NSMF, NT5M, NTAN1, NTHL1, NTPCR, NUP210, NUP50, NUPR1, NXN, NXNL2, NYNRIN, OAS1, OAS2, OAS3, OBSCN, OCLN, OIP5, OLFML3, OLR1, ORAI2, OSBPL3, OSBPL5, OSGIN1, OVOL2, OXTR, P3H3, PAFAH1B3, PAGE4, PAK6, PALM2AKAP2, PAQR4, PARD6A, PARP10, PATJ, PCBP4, PCCB, PCDHGC3, PCGF5, PDGFA, PDLIM1, PDLIM3, PDRG1, PEAR1, PEBP4, PEG10, PEMT, PENK, PER3, PFKP, PGD, PHF19, PHLPP2, PIGZ, PIK3IP1, PKMYT1, PLAAT3, PLAAT4, PLAU, PLAUR, PLCB4, PLCD3, PLCXD3, PLD5, PLEKHA6, PLEKHA7, PLEKHF2, PLEKHG2, PLEKHG3, PLEKHH3, PLEKHO1, PLK1, PLK3, PLS1, PLXNB1, PMAIP1, PMEL, PMP22, PMVK, PNMA8B, PNPO, POC1A, PODXL, POMGNT2, POMT1, PPL, PPM1E, PPM1H, PPP1R14A, PRAG1, PRICKLE1, PRKAA2, PRKAR1B, PRKX, PRMT7, PROM1, PRR11, PRR5, PRR5L, PRR7, PRSS12, PRXL2A, PSEN2, PSMD5, PSTPIP2, PTCHD1, PTP4A3, PTPRD, PTPRH, PTPRK, PTPRU, PYCARD, QDPR, RAB11FIP3, RAB11FIP4, RAB25, RAB27B, RAB29, RAB32, RAB33B, RAB40A, RAB40B, RAB6B, RAC2, RAD51, RAD51C, RAI1, RAMP1, RAPGEF5, RASGEF1B, RASGRP2, RASSF1, RASSF2, RBBP8, RCAN1, RDH13, REEP4, RELB, RETREG1, RGL1, RGS9, RHOC, RHPN2, RIMS2, RIMS3, RIPK4, RMI2, RNASEH2A, RND3, RNF125, RNPEPL1, ROR2, RP2, RPS10-NUDT3, RPS6KA4, RPS6KL1, RRAGD, RRAS, RTKN, RUFY3, RUMY2, S100A10, S100A13, S100A14, S100A16, S1PR3, SACS, SALL4, SAMD12, SAMD4A, SAPCD2, SATB1, SCAMP5, SCD5, SCG3, SCHIP1, SCN3B, SCRN1, SDCBP2, SDCCAG8, SDR42E1, SDSL, SEC14L2, SECTM1, SEMA6A, SEPHS2, SERPINB2, SERPINB5, SETBP1, SFI1, SFN, SGK3, SGPL1, SH3GL3, SH3KBP1, SH3RF2, SHANK3, SHB, SHC2, SHCBP1, SHFL, SIRPA, SIRPB2, SLC12A7, SLC13A3, SLC13A4, SLC15A2, SLC17A5, SLC18A3, SLC1A3, SLC1A4, SLC20A2, SLC22A23, SLC25A10, SLC25A20, SLC25A23, SLC27A2, SLC2A14, SLC2A4RG, SLC2A6, SLC2A8, SLC31A2, SLC35C1, SLC35D1, SLC40A1, SLC44A3, SLC45A4, SLC48A1, SLC66A1, SLC68A1, SLC7A4, SLC7A6, SLC7A7, SLC8A2, SLC9A7, SLCO2A1, SLCO3A1, SMIM10L1, SMIM10L2B, SMO, SMPDL3A, SNAI2, SNAP91, SNN, SNX12, SOCS1, SORCS2, SOWAHA, SOWAHB, SOX15, SOX7, SOX9, SPAG6, SPATA18, SPATA2L, SPATS1, SPATS2L, SPEG, SPIDR, SPINT2, SPNS2, SPRR3, SPSB4, SPTAN1, SPTBN1, SPTSSA, SQOR, SRGAP1, SSPN, SSUH2, ST14, STAP2, STC2, STEAP1B, STK32C, STMN3, STOML1, STON2, STXBP6, SUGCT, SULF2, SUMF1, SUSD3, SVIL, SVIP, SVOPL, SYK, SYN1, SYT1, SYT16, SYTL4, TACC3, TACSTD2, TAGLN, TBC1D16, TBL1X, TBX2, TCEAL7, TCF15, TCF19, TCF7, TCTA, TEAD4, TEF, TENT5B, TFE3, TFEB, TGFA, TGFBI, TGM1, THBS1, THEM6, TK1, TKFC, TLCD4, TLR7, TM4SF19, TM7SF2, TM7SF3, TMEM106C, TMEM121B, TMEM125, TMEM131L, TMEM170B, TMEM178B, TMEM187, TMEM198, TMEM200B, TMEM205, TMEM238, TMEM255B, TMEM265, TMEM40, TMEM51, TMEM52B, TMEM59L, TMEM61, TMEM79, TMEM9, TMEM98, TMOD2, TMPRSS2, TMSB4X, TMT1A, TMX4, TNF, TNFRSF10C, TNFRSF19, TNFRSF9, TNFSF12-TNFSF13, TNFSF9, TNNT1, TNNT2, TOB1, TOP2A, TOP6BL, TOR4A, TP53I3, TP63, TPGS1, TPRN, TPX2, TRAP1, TRAPPC9, TRERF1, TRIM16, TRIM2, TRIM22, TRIM29, TRIM32, TRIM8, TRIP6, TRPM4, TRPM6, TRUB1, TSPAN1, TSPAN15, TSPAN2, TSPAN4, TST, TTC12, TTC28, TTC9, TTLL11, TTLL7, TUBA1A, TUBB2A, TUBB2B, TWIST1, TYMS, UACA, UBE2C, UPB1, USP44, UTRN, VANGL2, VASN, VGF, VGLL4, VLDLR, VSTM2L, VSTM5, WDR25, WFDC2, WNT10A, WNT6, WNT7B, WNT9A, WSCD1, WTIP, XKR8, XPNPEP1, YJEFN3, YWHAH, ZBTB4, ZBTB42, ZBTB7C, ZC3H12A, ZDHHC14, ZFYVE21, ZIK1, ZMAT3, ZMYND11, ZNF181, ZNF185, ZNF219, ZNF35, ZNF385A, ZNF444, ZNF445, ZNF48, ZNF512, ZNF579, ZNF589, ZNF66, ZNF678, ZNF695, ZNF793, ZNF835, ZNF883, ZSCAN31
Column: 41467_2024_45669_MOESM7_ESM.xlsx-Sheet1-Unnamed_8

Paper: PMC10861538 (part 6 of 7)
